Paper: PMC8976834
Gene lists read by software from the paper's tables and supplementary files (Rummagene). Names were converted to human gene symbols, whatever the organism studied; row order is not kept.

Column: 41598_2022_9447_MOESM1_ESM.docx-2-Nearest_gene; 41598_2022_Article_9447.nxml--Nearest_gene
Caption: the use of RA and AMD as controls in this study (see Supplementary Note **S1**)  Supplementary Information 1
Genes (8): BACH2, EMSY, GSDMB, HLA-DQA1, IL36R, RAD51B, THSD4, TSLP

Column: 41598_2022_9447_MOESM2_ESM.xlsx-TableS2-Unnamed_3
Caption: 0.045 (estimated h2 assuming a range of other prevalences are available in Supplemental Table **S1**)  Supplementary Information 2
Genes (18): ADORA1, CD247, CDHR3, CLEC16A, CRB1, D2HGDH, GATA3, IL6R, LPP, MUC5AC, NDFIP1, PDE4D, PEX14, RAD50, RORA, SMAD3, STAT6, TLR1
